Paper: PMC10603081
Source: Rummagene, which extracts columns of genes from supplementary tables. Genes are given as human symbols even where the study used another organism, and not in the table's order.

Column: 41598_2023_45792_MOESM1_ESM.xlsx-immunomodulator_genes-Supplemental_Table_S1_The_list_of_immunomodulator_genes
Caption: mesenchymal signature scores and immunomodulator genes from Thorsson et al.’s previous study (Supplementary Table **S1**)  Supplementary Table S1
Genes (57): HLA-DPA1, HLA-C, HLA-DQB1, CXCL9, CD40, IFNA1, KIR2DL3, TGFB1, EDNRB, CX3CL1, HLA-DRB3, BTN3A1, KIR2DL2, IL2, HLA-DQA2, MICB, GZMA, HLA-DRB5, ICOS, BTLA, ARG1, MICA, TNF, ADORA2A, SELP, HLA-A, HLA-DRB1, IL4, IDO1, CD40LG, HLA-DQA1, VEGFB, HLA-DRA, IFNG, HLA-DQB2, HLA-B, LAG3, VEGFA, SLAMF7, HLA-DRB4, CD28, HLA-DPB1, KIR2DL1, BTN3A2, ENTPD1, IL1B, HMGB1, ICAM1, IL10, IFNA2, PRF1, IL1A, CTLA4, TIGIT, CD70, IL13, TLR4

Column: 41598_2023_45792_MOESM1_ESM.xlsx-immunomodulator_genes-Unnamed_1
Caption: mesenchymal signature scores and immunomodulator genes from Thorsson et al.’s previous study (Supplementary Table **S1**)  Supplementary Table S1
Genes (78): TLR4, CXCL10, CD40LG, TNFSF4, CD274, ICAM1, IL1B, MICB, HLA-DRB3, HMGB1, ICOS, TNF, HLA-DQA1, CX3CL1, IL10, CD27, IL2RA, CD28, PRF1, IFNA2, HLA-DQB1, BTN3A2, VEGFB, TNFSF9, HLA-A, IL12A, ADORA2A, PDCD1, HLA-B, VSIR, IL2, VEGFA, CXCL9, IFNA1, IFNG, KIR2DL2, GZMA, HLA-DRB5, SLAMF7, IL1A, HAVCR2, ICOSLG, TGFB1, SELP, HLA-DRB1, ARG1, HLA-DRA, CCL5, HLA-DPB1, TNFRSF4, KIR2DL3, ENTPD1, PDCD1LG2, IL4, TNFRSF9, HLA-C, IDO1, EDNRB, KIR2DL1, IL13, VTCN1, HLA-DQA2, HLA-DPA1, BTLA, CD40, CD80, CD70, ITGB2, BTN3A1, TNFRSF18, TNFRSF14, MICA, CD276, HLA-DRB4, LAG3, TIGIT, CTLA4, HLA-DQB2

Column: 41598_2023_45792_MOESM3_ESM.xlsx-Table_S3_Correlation_analysis_o-Supplemental_Table_S3_Correlation_analysis_results_between_mesenchymal_scores_and_immunomodulators
Caption: results of the correlation analysis between mesenchymal scores and immunomodulators, refer to Supplementary Table **S3**  Supplementary Table S3
Genes (63): IL12A, CXCL10, TNF, CD70, IDO1, HLA-DQB1, CCL5, LAG3, HLA-A, HAVCR2, ICAM1, HLA-B, CD27, TNFRSF9, PDCD1, IL1A, TNFRSF18, TNFSF4, HMGB1, SLAMF7, VEGFA, ICOS, VEGFB, MICB, CD80, HLA-C, SELP, MICA, EDNRB, TIGIT, IFNG, BTN3A2, HLA-DPA1, HLA-DRB1, CD276, ENTPD1, ITGB2, HLA-DRB5, BTLA, CX3CL1, HLA-DQA2, IL10, CD40LG, IL2RA, HLA-DPB1, IL1B, CD40, TLR4, TGFB1, TNFSF9, HLA-DRA, CTLA4, CD274, ICOSLG, GZMA, PRF1, HLA-DQA1, TNFRSF14, HLA-DQB2, CD28, BTN3A1, CXCL9, TNFRSF4
